Paper: PMC10621996
Gene lists read by software from the paper's tables and supplementary files (Rummagene). Names were converted to human gene symbols, whatever the organism studied; row order is not kept.

Column: pbio.3002337.s014.docx-0-Gene_name; pbio.3002337.s015.docx-0-Gene_name
Caption: at least as effective as Spg11 siRNA to phenocopy Spg11−/− MEFs (Fig 3E and **S3**)  Unbiased analysis of the effect of siRNA down-regulating genes encoding putative binding partners of domain of spatacsin encoded by exons 32–34 of SPG11.The scores represent the probablility of phenocopying Spg11−/− MEFs (see methods). Bold indicates genes that are at least as efficient as 3 independent Spg11 siRNA (SPG11#1: 0.36; SPG11#2: 0.21; SPG11#3: 0.26).(DOCX)  Click here for additional data file
Genes (43): PSMD2 YWHAH HIPK2 ALDOA CARS2 KDM5D EP400 MYCBP2 ARHGEF6 NEFL SPTBN1 SPG7 EXOC7 LDHA PIK3CB SMARCE1 PDS5B TIAM1 DMAP1 CLU RNF31 ENC1 IFT172 PBXIP1 FRY SPARCL1 COPS4 VCPIP1 TTC8 MOAP1 ARIH2 ANXA7 IFI30 KCTD9 VPS8 MAP3K11 MKRN3 USP8 KCNAB2 BLZF1 TRIP12 UBR4 USP14

Column: pbio.3002337.s013.docx-0-Prey
Caption: which the amino acids encoded by exons 32 to 34 were deleted (S1 and **S2**)  List of preys identified by a yeast two-hybrid screen using C-terminal domain of human SPG11 lacking domain encoded by exons 32–34.Confidence in interaction: A, very high confidence; B, high confidence; C, good confidence; D, moderate confidence.(DOCX)  Click here for additional data file
Genes (86): IMMT BAZ2A ANKHD1 FEZ2 ANKIB1 EP400 PPP4R3B ANKRD17 DBP MCF2L2 MOAP1 KALRN MYCBP2 PCNT DST CLU NBAS TRIM59 PEX5L PTPDC1 DNM1 SPTAN1 DNMT1 SMARCE1 PLXND1 COG2 ATP6V0A1 SF3B1 MPRIP CMYA5 FAM184A TOMM70 PNISR ANXA6 CFAP46 BICDL1 DRP2 SCG2 CHN1 PPP6R2 FBN1 HUWE1 ATXN10 MACF1 ALDH1B1 PMF1-BGLAP IFT54 BFSP1 MADD EIF3E DCTN2 ATP2A2 MIA2 FGFR2 BTRC CCDC14 GOLPH3 FRY VIRMA TRIM3 CASP2 PBXIP1 RNF20 RMND5A FRYL GAD1 PDK2 CAMK1 SRGAP2 BEX3 RALGAPA1 CHPF PPP6R1 RWDD1 CINP MRFAP1 DAAM2 NAPB COQ9 SSU72 SGSM2 FBXO9 GNPTAB KLHL5 KIF5C ANKRD35

Column: pbio.3002337.s012.docx-0-Prey
Caption: fragment in which the amino acids encoded by exons 32 to 34 were deleted (**S1**)  List of preys identified by a yeast two-hybrid screen using C-terminal domain of human SPG11 (aa 1,943–2,443).Confidence in interaction: A, very high confidence; B, high confidence; C, good confidence; D, moderate confidence.(DOCX)  Click here for additional data file
Genes (61): PSMD2 BLZF1 PDK2 SMARCE1 DAAM2 CASP2 KCTD9 ATXN10 PDS5B UBR4 PPP6R2 PPP4R3B SPARCL1 EP400 VPS8 TP53BP1 YWHAH BTRC ARHGEF6 SPG7 NEFL TOMM70 CARS2 KALRN FRY GOLPH3 TRIP12 IFI30 MYCBP2 ZNF821 FBXO9 CHN1 RALGAPA1 RNF31 DMAP1 ALDOA SPTAN1 MCF2L2 VCPIP1 KDM5D CHPF COG2 TTC8 MOAP1 TIAM1 MAP3K11 MACF1 ARIH2 CLU ENC1 EEF1D ANXA7 LDHA MKRN3 DNM1 PIK3CB ZSWIM8 COPS4 PBXIP1 SRGAP2 IFT172
